Paper: PMC6978711
Source: Rummagene, which extracts columns of genes from supplementary tables. Genes are given as human symbols even where the study used another organism, and not in the table's order.

Column: fphar-10-01555.nxml--Molecules_regulation
Caption: surveillance state or anti-inflammatory phenotype (Coolen et al., 2013; Akerblom and Jakobsson, 2014) ( **Table 1**)  Overview of the miRNA-124 expression in the models of neurodegenerative disordersBACE1PTBP1PTPN1CAPN1MEKK3 and p-p65p62 and p38ANXA5CDK5RESTNF-kB activationSTAT3
Genes (8): ANXA5 BACE1 CAPN1 CDK5 PTBP1 PTPN1 REST STAT3
